Paper: PMC13800788
Gene lists read by software from the paper's tables and supplementary files (Rummagene). Names were converted to human gene symbols, whatever the organism studied; row order is not kept.

Column: v1.xml-Table_3-Window
Genes (7): C2, C3, C4A, C5, C6, C7, C9
